Paper: PMC10883420
Gene lists read by software from the paper's tables and supplementary files (Rummagene). Names were converted to human gene symbols, whatever the organism studied; row order is not kept.

Column: enrichment_analysis_2datasets_bbae051.xlsx-AD_ClusterB-Representative_genes
Genes (16): IL33, CHI3L2, LHPP, AQP1, HLA-B, NTSR2, FA2H, COL4A1, SPMIP6, MYL9, SYP, FOS, RGS7BP, FGF1, NAMPT, RORB
